Source: Rummagene, which extracts columns of genes from supplementary tables. Genes are given as human symbols even where the study used another organism, and not in the table's order.

Genes (7): MT-ATP6 MT-ATP8 MT-CO1 MT-CO2 MT-CO3 MT-ND1 MT-ND2
Column: 41467_2023_36836_MOESM7_ESM.xlsx-Fig_7-Unnamed_1

Paper: PMC9968297
